Paper: PMC6702544
Source: Rummagene, which extracts columns of genes from supplementary tables. Genes are given as human symbols even where the study used another organism, and not in the table's order.

Column: fonc-09-00780.nxml--Gene
Caption: CD2, CD101, CD36, CD163, and CD74, also demonstrated the greatest reported KEGG pathway similarity (**Table 3**)  Comparison of percent suggested protein association similarity and percent reported KEGG pathway similarity for top 10 cluster differentiation genesCD70CD2CD101CD36CD163CD74CD209CD93CD1A (CD1A6 and CD1A8 in canine)
Genes (8): CD2, CD101, CD74, CD163, CD209, CD93, CD36, CD70
